Gene lists read by software from the paper's tables and supplementary files (Rummagene). Names were converted to human gene symbols, whatever the organism studied; row order is not kept.

Genes (6): GAPDH TASOR MORC2 ACTB HPRT1 DNMT1
Column: 41467_2024_Article_50765.nxml-Table_2-Unnamed_0

Paper: PMC11364546
